Paper: PMC4792565
Gene lists read by software from the paper's tables and supplementary files (Rummagene). Names were converted to human gene symbols, whatever the organism studied; row order is not kept.

Column: oncotarget-06-44403.nxml--Protein
Caption: System Anti-polyvalent, HRP, Lab Vision Corporation, Fremont, CA, as previously described [20, 40, 41]. CD14**7**  Detailed aspects for each antibody used in immunohistochemistryMCT1MCT2MCT4CD147CD44GLUT1CAIX
Genes (5): BSG, CA9, CD44, SLC16A7, SLC2A1
